Paper: PMC8253833
Source: Rummagene, which extracts columns of genes from supplementary tables. Genes are given as human symbols even where the study used another organism, and not in the table's order.

Column: 41467_2021_24386_MOESM6_ESM.xlsx-HV-PA_DEGs-Supplementary_Data_4_Genes_list_and_pathway_enrichments_result_for_differential_genes_between_neighboring_vascular_compartments
Caption: the ability to adapt to adverse environmental conditions encountered during dissemination. Indeed, we found 2**4**  Supplementary Data 4
Genes (1796): MTF2, GPRC5C, PNPT1, RAB11A, PPIP5K2, POLR1F, ARL5A, SYNCRIP, TRIM40, CYFIP2, PPP2R1B, NARS2, USP24, ECHDC1, PARP9, EXOSC9, RPL22L1, ZKSCAN1, NRM, SH3RF1, MORC3, EEF2, TXNDC15, SLC25A45, COX14, WDR53, ATP5MC2, MRPL44, PPWD1, NSA2, BRD9, ARMC6, LMAN1, MESD, TXNDC11, PCYOX1, PACRGL, IER2, BCL3, CLU, EMC2, CELF1, SLC33A2, LCOR, RPL32, NOP2, PYCARD, DIS3, PDSS2, SNX3, ZNF652, TMX3, ELK3, CLK1, WAC, PPM1B, TSEN54, KATNA1, CCDC32, EXOSC3, B4GALT4, SPEN, KDM2A, IDI1, TDG, VARS1, BTAF1, TIPRL, H1-10, NFIL3, CNOT10, FYRD1, CCDC186, MT-ATP6, ZRANB1, VPS4B, ZNF562, MCFD2, AKAP8L, AP3B1, ANKRD54, URGCP, SMIM15, ZNF611, PRPF6, QNG1, PARG, MRPS21, NDUFB1, SLC20A1, WTAP, TUBA4B, H2AZ2, POMP, SDHA, MYL1, MED10, MRPL30, PGRMC2, APOL2, ACADVL, PHC2, ZBTB11, PIGG, TBCE, TMEM39A, LRPPRC, RPS25, DRAM2, INTS7, GTF2A2, SLC39A11, TMEM138, TUG1, FOXJ3, ATP6V1H, PPP6R2, FASTKD1, RPS24, PLEKHA1, RPL6, GLRX, RPP40, CLN3, ARHGAP18, FOXRED1, GLO1, LRP1, PRADC1, TPMT, LBR, DNAJA3, PNPO, MRPL52, YWHAB, AFMID, PHF11, PAXX, C6orf89, MPPE1, FNIP1, VPS50, ABLIM3, TNPO3, LRRC32, SYNM, CIPC, LUC7L, KATNB1, C17orf75, TMEM131L, IRF2BP2, GLOD4, LAIR1, TREML1, DNAAF10, DDX5, BCL2L13, RAMP3, TTC39C, BCLAF1, ERP44, NHP2, PELI2, NKAPD1, FAM3C, MAP3K7, RPS27A, EML4, TMEM192, CD226, RIC8A, TCEA2, METTL2B, HNRNPH1, HERPUD2, VAPB, CNP, EAPP, MRTO4, UBIAD1, DCAF16, RBL2, ATG13, CHURC1, ZNF263, ZNF429, METTL14, TLE5, GTF3A, CMTM7, PIGC, MCCC1, OSBPL9, LAP3, TRIM38, TOR1AIP2, TPM4, RPF1, FAM133B, COX7A2, CLPB, ZNF655, MAGED1, NADK, STAT1, KLF6, GART, RPS27L, RPL37, CSE1L, TMEM68, XPO1, NHLRC3, NPM1, RBM7, PMPCB, CENPW, NOL12, CDC40, RER1, PAFAH1B1, XRCC2, PTCD3, PWP2, PSMD14, ITM2C, URI1, TRIM33, CHCHD2, SLC31A1, CEP95, BNIP1, PIM2, BLOC1S3, MRPL39, ARGLU1, TOPBP1, EPC1, CANX, MBNL1, CXCL6, SYPL1, ITM2B, EDF1, GLE1, CIAO3, EIF3H, ACOX3, ZNF134, AGPAT2, LTA4H, U2AF1, ZNF451, AQR, ATP2B1, C10orf88, SRP54, CCNL1, PLBD1, RNMT, RBM33, VAPA, PGLS, TLE1, CDK19, NUDT4, DTX3L, RASSF1, SNAPC3, SF1, RBMXL1, MRPS18C, GNG2, TMEM129, HM13, PAFAH1B2, RNF114, UBE4B, SIN3A, KIF5B, TIMM10, POFUT1, RPL39, PDCD6IP, CAPG, BAZ2A, NLE1, DHPS, CYB561, CD4, SLC30A7, TYW2, GGA3, UQCRB, OTUD4, SMU1, RABL2A, RNASEH2B, POMC, EXOSC2, FGFR4, SAT1, ATP5F1A, EXOSC6, KRAS, PSMD10, WSB1, PRRC2C, YES1, THAP1, MPIG6B, GNG5, CPPED1, CKS2, SFT2D1, DCTN5, SELENOI, RASD1, TOP2B, XRN2, SLC39A6, ATP2B4, IGFBP2, BIK, COMMD6, YTHDF3, TSPAN2, RBM14, UPF2, MTX2, RPL23A, BACC1, KLHL12, STAMBP, POLR1B, NMT1, MYBL2, HNRNPUL1, REL, ZCRB1, THOC2, MIS12, AKR1C8, RNF2, MCCC2, CPSF2, RPLP2, SLTM, CNOT2, MRPL46, MRPS16, CXXC1, UTP14C, CYP4A22, SMIM26, RPS15A, EIF4B, GOLPH3L, ATP5F1E, OTC, CUL3, ADA2, PSME2, TPRKB, CDK10, UBE2E1, COMMD9, OAS1, MMS19, BTF3, CCDC6, RBM8A, RPS29, RACK1, ANKRA2, SRCAP, DARS1, JAML, RNF113A, SUMF2, TRPT1, CYP3A5, ATP6V0E1, RPS23, SFPQ, ELF2, FLAD1, UBE3A, SLC38A9, NAA25, NSMAF, RUVBL1, NUDT5, UBE2N, RPS8, CPT1A, SARS2, RFC5, BAZ1A, PCBP2, RPL19, CCL5, TMEM106B, CYRIB, PFDN5, CWC25, RCL1, MIX23, MAD2L1, TET2, CXXC5, RAB9A, GDA, CLK2, ERI3, ZNF274, ACOX1, GPBP1, EZH2, SCLY, TSC22D2, CRYZL1, GAK, SEPHS2, PCLAF, MRPS2, TP53INP1, TNRC6B, TARBP1, RNF149, SINHCAF, ZNF75A, AATF, LETM1, IPO9, RALA, MED17, BUB1, CDK11B, HSD17B4, CREBBP, PARP4, SAMD9L, MRPL51, NTHL1, SPIDR, PHACTR2, SRP9, SNX14, FBL, DSG2, INTS6L, DSN1, ZC3HC1, RPL18, HILPDA, RPL10A, MGAT2, CHAF1B, RNASE6, EXOC2, VPS36, GSE1, PMF1, NOLC1, PSMG1, CEBPZ, SRP14, PPHLN1, CEP162, TAF2, PDHB, GFM1, METTL2A, GGNBP2, MIS18BP1, SNRPF, DDX52, DPP3, MND1, UTP18, COX7C, ZNF623, TMEM53, PIGF, FANCD2, SFR1, TPR, ITGA9, ITGB1, NDUFB4, ENY2, EREG, GOLGB1, DELE1, TMEM161A, TMBIM4, RPS2, TIMM13, TXN, RPS10, TMEM209, ZCCHC9, IFNGR2, VPS33A, MUTYH, N4BP2L2, DDX39A, SRSF7, EIF1AD, DDX46, CTSS, PDE12, CAV2, RSAD1, CEBPD, RRBP1, CEP15, RARS1, GEMIN7, CLPTM1, WARS2, VWA8, ACAD11, R3HCC1L, DCAF13, GPR108, SPC25, EIF5A, ANKRD27, PARN, RANBP3, HSPA13, TMEM175, MED15, PDHX, PTPN2, RIOK2, SLC25A26, UQCRC1, ABHD11, PCM1, ATRX, YPEL5, VCF2, RPS6KA3, POLD2, ZNF638, FOXRED2, PNPLA8, RPS9, RPL9, DMAP1, NEMF, TASP1, RABEP1, DECR2, NLN, POGK, BAG2, GGA2, TRA2A, CIAPIN1, BPIFB3, VPS35, JMJD6, NDUFAF5, UBA5, DTD2, CPNE3, EIF5B, C5orf15, TERF1, PSMA6, KCTD13, ZNF770, NRP1, ALG5, ANAPC11, MAP3K2, NABP2, NUS1, COPS6, MSTO1, RPL31, GTF2H2, OTUD6B, PRPF38B, GOLGA8B, GALNT7, HBS1L, NDUFA11, USPL1, NAT9, S100A11, RBM25, UBA52, CCL28, ORMDL1, HNRNPA1, LTV1, XPOT, CCDC125, FRRS1, THUMPD2, KDM5A, DDHD2, LUC7L2, STARD7, COX16, SOD1, SRM, C19orf53, CYB561D2, PPP1R14B, MMRN1, CEP85, SHQ1, UBQLN2, TIMM44, EMC7, ANKRD36C, NKAP, PSMA1, KLF10, EDEM1, CSNK2B, NDFIP2, ZNF92, SH3TC2, LRG1, RPL36AL, MED28, NANS, ARMC10, PIGV, ZSCAN29, AGK, ROMO1, UCP2, RPL26, KLHL20, ZNF765, MRPS23, CDK2, MRE11, NUP62, TTF1, NDUFB2, NSUN6, SCARB2, ZNF649, METTL3, HYLS1, MNAT1, TMEM87A, STMP1, MDH1, PYCR1, DNASE2, PPP2CA, PIGM, H2BC18, PCBP1, ZNF44, CASP8, GYG1, CSAD, HLA-DQB1, IMP3, TBCCD1, QDPR, ZFP36, SPAG7, EXOC1, GOLGA8A, RPL39L, SGK3, LSM5, NSUN5, TMEM256, ALDH18A1, THUMPD1, LRCH3, HNRNPA3, TMED5, ESF1, CLOCK, TRAPPC2L, ACSL1, PDZD8, RBBP5, MYB, NDUFA10, SLIRP, BLMH, NCOA4, RAB3GAP2, TMEM184C, TP53BP1, PDZK1IP1, CDK5RAP3, PCF11, CDK11A, WDR12, MED30, NDUFB6, SRSF9, CCDC22, RPS16, H2BC13, CPSF3, LNPK, MAST3, HDHD5, RSL1D1, ZNF335, ITSN2, CA2, RPL29, FASTKD2, TRIM25, LYRM7, ANKRD13A, SCFD2, SPDYC, C18orf32, IKZF5, MT-ND4L, TMEM243, MPV17L2, TCTN3, BUD31, TRIM68, CORO7, ADA, SKIC8, ZNF567, SLC11A2, HSP90AA1, DCAF4, COPS5, RBM10, CHRAC1, TRNAU1AP, ZDHHC5, ASAH1, RPL7, NIP7, TARS1, GMPR, IK, RBM17, TARS2, MAN2C1, ADAM17, RETREG2, USP19, ZNF140, DDX17, SMC3, ANKRD12, SLC46A3, PCID2, EWSR1, PDPK1, METTL18, AREL1, MICOS10, CNTRL, MANBAL, TUT4, CYP2R1, ESYT1, EIF5, KDSR, NDUFAF7, DEFB1, ESCO1, POP5, TMEM17, CEP83, SH3BGRL2, ARMC3, YTHDC1, RPS26, LPCAT3, ZNF791, NUB1, SRSF11, ARL6IP4, PSMB6, NCBP2AS2, ATP5PO, RNF4, ZFP36L2, TMSB4Y, RNF141, PSMG3, EED, NDUFS6, SNUPN, RPS27, IRF7, PLK4, TSPYL2, UFL1, BUB3, ATP5MF, CCNH, CYP4V2, TOMM70, RAPGEF2, IMPA1, PKN1, SELENOH, POLR1D, KLF4, PKP2, MRPL45, TEX2, TRMT10B, NUDT16L1, VWF, YEATS2, ABCD3, ERCC8, MCTS2, PLEKHA5, UBE2K, CEP63, BEND2, LRMDA, IFT122, CCND2, NICOL1, PHF3, TUBD1, ATP5PB, PDE5A, DTYMK, NFYA, TRAPPC12, VPS52, NFKBIA, SLC25A20, PLAUR, HDAC2, RBM5, GPC5, ZDHHC6, TMEM33, DPM1, HLA-DRB1, SSU72, RSRC2, SUGP2, GNB2, RRP12, MYL4, SLFN14, RSBN1, TSKU, JAM3, SHFL, SERGEF, C18orf21, SLC25A15, UCKL1, RPS6, TTC21B, THEM4, RIOK1, GGTA1, MAPKAPK5, NUP210, KIAA2013, SEC61G, TNKS2, HMGCR, TRIM35, SGPP1, TRA2B, NUDCD2, WDR18, TRIM21, LAS1L, HSPA4, CKAP4, SUMO2, CXCL8, FAM162A, REEP5, ARID5A, AQP3, FTSJ1, WASHC4, APOO, IGLL1, REXO2, UBR5, VAC14, HNRNPH3, UTP11, QTRT2, NDUFA9, ACCS, CFHR5, SLC1A4, PARP1, SMC2, ATF6, CKLF, INPP5D, SYF2, LLPH, RPL38, PTPRC, SLCO1B1, IRF1, COIL, POR, DENR, UPF1, HSPBAP1, NUP62CL, UGCG, SOX4, BCL11A, LEPROTL1, FASTKD3, MCTS1, EIF4H, C11orf58, BUD13, DRC7, IWS1, COCH, GTF2F1, PSMD5, SAR1B, BCAS2, UBA6, DNAJB1, STK17B, HMOX2, COG7, CERS6, LAPTM4A, CCDC59, MORF4L2, APOL1, ARG2, NPIPA2, MRPL20, H3-3B, PRPS2, GALNT1, DHTKD1, OLA1, NSUN2, UBE2G2, FAM120A, TLR5, POGLUT1, DHODH, PPBP, SDAD1, SEC23IP, ZNF26, PHKG2, UTP14A, BMS1, TRIM14, PUM2, PRPF40A, GATC, RAB8A, NOP16, ANAPC16, DHX36, CCDC25, RAB5IF, CAPN7, CEP68, SKP2, RPS14, PWP1, CENPQ, NDUFA13, G3BP1, SEC22C, SP140L, PISD, CPN2, GNB4, DESI2, TSPAN3, PMAIP1, PIM3, RBIS, ANAPC4, MACROH2A1, PPME1, CCNT2, KBTBD7, RPL28, TCEAL1, PSMB4, PAM, BTG1, EXOC7, ADPGK, SLC39A14, PM20D2, NFKB1, ACIN1, SREK1, TRMO, COMMD3, KRI1, DHX40, TCTA, TBC1D7, ERI1, RAMAC, TAF9, PGBD1, NELFE, P4HA1, CHPT1, IFNAR2, SDCBP, FOXN2, TFDP2, TMCO1, VPS25, CCDC88A, SLC6A6, NAMPT, TMPO, HMGB3, NR2C1, CD151, LMO2, HNRNPD, USP38, LDHA, PSMC1, UBE2D2, TSEN15, PACSIN2, RPL35, CAPZA2, TMEM214, MIIP, EXT2, TTC3, ABCF3, SIRAL2, USP16, POLB, VAT1, SERPINH1, FNTB, ZNF292, C11orf21, MSH6, ZNF410, CAPRIN1, TRMT2A, EIF2B5, JUN, ZNF622, SUGT1, FOSB, TRIM13, EIF1AX, TXNDC16, YBX3, RSRC1, ALAS1, PNRC2, TRAPPC11, PLP2, TMEM43, SYVN1, ATP5MC3, GOSR1, CRIPT, OXR1, NUP58, H2AC11, ACO1, RTRAF, PBRM1, ISG20L2, SLC35B4, OGFOD1, TM9SF3, GTF2H5, DMTF1, DDX54, TM9SF1, GCAT, KAT7, TRIM59, MRPS10, TTI1, TAF7, EYA3, ARHGDIB, CBX3, KMT2E, PPIG, WBP4, ZFC3H1, CEP170, RAB14, CCDC174, INTS15, RBM3, C20orf96, ZFAND5, SFXN4, SMAP2, BLZF1, LSM14A, RPL11, RPL27, HPS4, SPX, CPT2, NSF, GPS1, HNRNPA1L2, ID2, YTHDF1, CLPX, INTS6, RBBP6, SDCBP2, JMJD1C, ANKRD17, TMEM186, TRMT6, THOC1, MCL1, IMPDH2, SMARCE1, PYGO2, F13A1, SLC35F6, TIMCC, IVD, LENG1, KIAA1143, POLR1C, ARCN1, SNAP23, IGSF8, RGS1, EBAG9, HCCS, CUL5, NKIRAS1, SUDS3, KLF3, SDHB, RPS13, SLC38A10, USF1, ACAP2, DCUN1D4, USP37, SEC24D, C1orf174, COMMD10, NUCKS1, TERF2, TOMM22, WASHC2C, GTF2H2C, HLA-DMB, IRF9, ZNF420, DCAF7, EEF1B2, ARID4A, H2BC21, RPP30, PPP6R3, CNOT1, CTSA, TGFBR2, GEMIN4, DIS3L, ECHDC3, MALSU1, DCTPP1, NECAB1, EMC6, HMGN3, CEP43, PDCD4, ATP5PF, TBCA, ANO6, DLD, DUSP23, MRPL32, HADHA, CREBZF, PSMD3, AFF1, GBP2, PNO1, ICE2, NR3C1, UBE4A, TMEM258, EIPR1, PLAA, SLC39A8, POMT1, RFC2, PFDN4, DUS1L, AVL9, ERGIC2, VAMP8, ICAM3, LRRC59, GLG1, DDX21, RPS18, CAPZA1, PGRMC1, R3HCC1, RAB1A, CCAR1, ARFGAP3, WRAP73, SPRYD4, SLC15A4, TARDBP, PSMB7, BRD8, QPCT, CIAO1, PPM1D, WARS1, TYW1, XPA, NSRP1, TMSB10, TOMM40L, BTG3, LARS1, RBMX, SUPV3L1, G6PC1, SIAE, UQCRQ, PHAX, COX10, NBR1, RIF1, PELI1, RHPN2, PPOX, MKRN2, METTL26, HNRNPDL, SIKE1, CHMP4A, LUC7L3, TTC1, RDX, HINT1, DYNC1LI1, ZNHIT1, CFAP161, UBP1, SEC24C, METTL5, PER2, GSTM1, UBLCP1, MAP3K20, CORO1C, NIPSNAP2, EXOSC1, HSPB1, ZBTB35, JUNB, OTUB1, HNRNPA0, NEMP1, BIN3, ILF3, RPL22, DYNLT1, ZNF266, HERPUD1, METTL21A, SOS1, FNBP1, TRAPPC8, TMA16, ISG15, TYK2, AGMO, PYCR3, TNFAIP3, PML, ANKRD11, RRP15, SEC31A, TOB2, UQCC1, ZHX1, RB1, DBI, SET, MED7, SH3BGRL, DFFA, DHRSX, APCDD1, MAP3K1, PAXBP1, CEBPZOS, DARS2, ARPP19, RFC1, KLHDC4, SF3B1, EIF3M, TMEM131, SRP72, CASC3, WDR48, MAU2, CDC7, EIF3F, GMPS, NOL10, HIKESHI, KATNBL1, DXO, NDUFB8, RNPC3, RGS2, WDR5, EPDR1, GCC2, IBTK, DUSP10, ABT1, MARVELD2, ALG14, DNAJC1, FAM177A1, AMMECR1, RELA, MRPL35, FN3KRP, SNW1, SLU7, EIF3L, NOC4L, FTSJ3, NME6, ATP5MK, NFATC3, UHRF2, RDH11, SHC1, MINPP1, ZNF326, QRSL1, RAN, CDK9, OGT, TRIM27, ZBTB44, ARPC3, EIF3A, SMIM8, SMG1, PNRC1, GLYATL2, RBM6, SV2C, ANGPTL4, NUP35, CHIC2, COQ10B, FBXL5, ERCC5, ASXL1, UBXN4, SLC66A1, QTGAL, SCNM1, POTEJ, CSTF3, ZGPAT, HNRNPL, MED23, IARS2, WDR73, ELAC2, MTFMT, H1-4, TMEM160, DBR1, TCERG1, LPAR5, EIF4EBP2, TMEM150A, OFD1, CDC23, NCBP1, CTNNBL1, DYNC1H1, KHDRBS1, WHR1, NR1H3, PDAP1, PPT1, RPL5, MIA2, PUM3, MOCS3, COX7B, E2F4, KTN1, SLC35A2, MPL, CCNC, TMF1, MTAP, PLIN2, CTDSPL2, OSTC, CCDC50, FKBP5, TOP1, DNAJC12, ATP5ME, PIGU, SPOP, SHTN1, EIF2S1, RPL30, SAP18, TXNDC17, FABP5, GIT2, GORASP2, GOLGA4, PTPRCAP, ARFGEF1, RHOB, PRNP, C8orf33, RAB6A, REPIN1, MYL9, APLP2, TMEM164, FAM91A1, AIMP1, CXCL5, CAPRIN2, SLC71A1, ATL2, RNGTT, FOS, ACSBG1, COX5B, TMEM128, NCBP2, ALG2, RAE1, SLC19A2, CD53, MOB1A, NTMT1, LCLAT1, PRP4K, FKBP4, PAG1, BANP, FAXDC2, PPP1R15B, ZNF148, NPIPA3, HAUS2, MVD, KMT2A, MUS81, ADORA2A, GPD2, NOA1, TSSC4, NUP214, HARS2, CDK5RAP1, WDR55, B4GALT1, GULP1, ZC3H8, ATP5F1D, ACAT2, USP1, PEX2, SLC22A23, SP3, LYRM2, COX5A, SSR4, MLXIPL, KANSL2, TMEM101, HDIP1, CBX5, TTC8, PTER, UBL3, RPP21, MBOAT1, RRP9, DUSP1, MAPK8, GP1BA, LMBRD1, DGKG, NOL11, EIF5AL1, RNPEP, MAGOH, UTP3, MFSD1, CFAP20, CSPP1, SLC30A6, MTRFR, RTP3, TMEM181, FRYL, RBM39, ADHFE1, STX2, F2RL1, RBM34, FXR1, MAB21L3, NDRG3, FPR1, CHD3, COLGALT1, MTERF3, PPCS, MEMO1, DDX18, LIG3, SNRPB2, VPS45, EIF2AK2, MTG1, LARP4B, ZNF574, NDUFAF2, RNF181, MRPL3, DHX29, DDX55, HAUS3, NEDD4, ZBTB43, ANAPC10, KLC1, MON2, ASCC3, NR2C2AP, RPL7A, OXA1L, IDH3A, BPNT1, TSPAN4, TRMT13, TAF1D, TFB2M, PPP3CA, MTERF2, POLG2, MTPAP, NACA, OGDH, NEDD4L, ROCK1, PPP1CC, NVL, THADA, CHEK1, XAF1, ATG101, ZBTB48, TAF11, PDIA4, FOXK2, ARF6, RNF220, ADCK1, BDP1, NDUFS4, NPIPA1, PIGW, CLK4, PSMG2, IRAK1, MPHOSPH8, RIOX2, UBE2B, TRIM4, PSMA3, PINX1, CDCA7, EP300, ZDHHC13, DIABLO, SEC11C, GCLC, RPL7L1, PSMD12, CWF19L1, FBXO4, MON1B, FARSA, SCPEP1, SBDS, GTF3C3, PCGF1, TRIM5, GRSF1, EIF4A1, PPP2R5E, C1QTNF6, AHI1, ABCA5, CLCC1, ZNF207, THAP7, HNRNPU, CFHR3, PARP2, GABARAPL2, VNN2, FAHD1, VEZF1, EIF3I, DRAP1, PPP1R35, IL3RA, UTP23, CLEC2D, OGA, ZNF512, SPCS1, GTF2B, COX15, NAA20, EBP, ABCG1, CIP2A, CNOT6, FUS, FAAP24, POLR2H, SPARC, RPS6KB1, HMGCS1, RPS17, CASP3, SMC4, MRS2, PSME4, IRF8, CDC26, STT3B, RAMP2, CCDC137, MRPS17, CD164, MTDH, LARP7, JUND, DPY30, FZD5, HNRNPM, PQBP1, ZBTB20, ERP29, MT-ND5, H3-5, TMEM91, TPP1, H3C10, PEX16, HSPA14, PPM1L, SMUG1, RAB11FIP1, MAP1LC3B, SPRYD3, WDR41, HSPA8, PPP2CB, EIF2S2, NGLY1, GBA2, PDCD6, DPH1, SEC62, RABGGTB, MTG2, ASL, COPB1, TMED10, RPL35A, SOAT1, ZNF706, CACFD1, YTHDF2, SNRPG, DUS3L, FNDC3A, HSP90B1, PIN1, PHACTR4, RELL1, NF2, BRIX1, MISO1, FLII, NKTR, NAT10, DDX56, MIA3, S100PBP, RANBP2, SRRT, SRRM1, SF3B2, AAR2, CALR, ISOC2, LYRM4, GTF2I, MRPS18A, RPL41, CDKN1B, ZC3H15, PSPH, LYAR, PHIP, PAK2, PSMB10, FAM204A, ZNF559, EXOSC10, TPT1, RFX5, TMT1A, KANSL1, ARL6IP5, NAXD, DDX24, CCDC112, DDIT3, MFSD11, TOR1AIP1, PIK3CG, SUPT6H, MBD2, SBNO1, LANCL2, IMP4, XRCC5, TMEM184B, LYSMD2, SUB1

Column: 41467_2021_24386_MOESM6_ESM.xlsx-PA-PV_DEGs-Symbol
Caption: the ability to adapt to adverse environmental conditions encountered during dissemination. Indeed, we found 2**4**  Supplementary Data 4
Genes (868): SRRT, DDX55, PROS1, ADH1C, GOSR1, ITSN2, DAPK1, INPP5D, CRIP1, CDCA7, HLA-DQA2, AHSG, COMMD5, ACAT2, CNN1, TRIM59, FNIP1, MYB, CCDC174, ATP5F1A, YTHDC1, PPP1R14B, SFT2D1, CD34, WSB1, IER2, EIF5A, DNAJC1, CCDC50, RPS15A, HNRNPA1, WTAP, SUB1, GGA2, ZDHHC5, PNN, INTS6L, PIGM, CYRIB, PIKFYVE, IPO9, SLU7, MTRFR, ADAM17, PTPRE, THRSP, PLAUR, NCOA4, UTP11, RPL41, LMO2, HLA-DMB, CYTL1, ARF6, POTEJ, RPL32, SEC22A, CLEC7A, RPS13, ZFP36, PBRM1, BEND2, PARP2, MT1G, ITGB1, UPB1, EXOC1, S100A4, ABHD15, MFSD2B, AIMP1, VEZF1, NUP62, ITGB3, DTX3L, SLF1, PON1, NVL, BCL11A, IRF8, RHCE, HNRNPL, HENMT1, S100A6, RPL26, ARHGAP15, AGXT, RBBP6, CTSS, ADH1B, EXOC3L2, TMPO, LAMP2, RGS1, BTAF1, ETV6, H2AZ2, MCM3, UGT2B10, RBM6, GGNBP2, ZDHHC6, SNAPC1, TMED4, ATP5MJ, ATP5F1E, ANKRD54, CLK2, ARG1, RPS14, RNASEH2B, IARS2, FADD, ANXA1, UCHL5, PHIP, CBFA2T3, KIT, OLAH, RB1, CSNK1A1L, VIM, HNMT, PHF6, SAMHD1, NUDT21, ENTPD4, OSTC, CYP2C8, UCP2, HSPA5, APOH, SINHCAF, YWHAZ, ZNF292, DGKG, ETFB, MYL1, RAC1, ZNF317, TIMCC, ATP5MF, IVD, LTV1, MT1E, BCL7C, SH3BGRL2, ZFC3H1, PCNP, SLC9A4, CWC25, CASS4, NBPF9, PIGW, IER5, ITGB2, LARS1, CSNK1A1, TMEM212, RRP15, CTNNBL1, DUSP3, SKP1, SP140L, KTN1, EXOSC6, SCARB2, ZNF512, JUND, PLAC8, F13A1, CCND2, ELK3, MAP1LC3C, USP1, MTG1, PAK2, TLR5, TRIM40, XPO7, SLAMF7, AS3MT, CWF19L1, ABHD11, KCTD20, SRM, RTP3, SRSF11, MFSD11, MTFMT, CPB2, RNF113A, TLE5, LSM12, EIF3A, TZMP1, SLIRP, RBM34, PARVG, CTSL, ITM2C, FBLIM1, YEATS2, RBBP5, SPINK1, LGALS4, P2RX5, CAPNS1, GSE1, CYBB, CD48, ATM, HERPUD1, TTF1, ANKRD13A, HDAC7, IL1B, EMB, SAT2, ORM1, RAB6A, RPL39, BLTP2, MTCH2, BTG1, ECHS1, DEFB1, FAAP20, CPT1A, DDX39A, RPL19, PPHLN1, LRMDA, SERPINA6, ANXA10, DYDC1, CHMP4C, DFFA, CLCN3, PPT1, CLEC11A, ME1, PDZK1IP1, RPL7A, BNIPL, RAB11FIP1, HP, TMSB10, CUL2, CPEB4, DENR, CNTRL, INTS7, PTGR1, LRRC27, RNPC3, AKR1C1, PARN, ACSM2A, HPR, VTN, SPEN, SMIM15, ARHGAP30, MACF1, TUBD1, PTPRC, DYRK4, BHMT, SLC35F5, HNRNPDL, SLC25A15, CDC6, RPL36A, ZFP36L2, CDC40, ZC3H8, LIN54, BRD9, CHAMP1, MPL, LIMD2, U2AF1, RUNX2, CFHR2, LURAP1L, SOX4, NFIL3, MAP1LC3B, PAH, DYNC1H1, CD226, EIF2S2, SETMAR, RSL1D1, MACROH2A1, CLCC1, APLP2, ASCC1, AFMID, PUM3, POMP, CD52, DHX40, IFITM3, NDUFAF7, GABARAPL2, ARHGAP18, DPCD, IDH1, PARP1, SELENOP, SKIC8, PTPN6, FOXJ3, PRAP1, FAXDC2, CXCL6, NADK, GPD2, RPS17, COG7, OGFOD1, TOR1AIP1, S100A8, KAT7, ANAPC5, PHF11, DAP, IRF7, TDO2, ADH1A, RARS1, RIDA, MTMR12, TTC36, BPNT1, CD3G, ZBTB35, RAB3B, ALDOB, TERF2, HNRNPA3, N4BP2, CNOT2, DHODH, RNMT, IRF2BP2, SLC6A6, IGLL1, HPX, RBP4, MAB21L3, H1-10, TRAF3IP3, KLHL8, SFR1, SERPINA1, HLA-DRB5, TCEA2, MSH6, RPS27L, ERCC6L2, F2, PICALM, ASTN2, USP8, SGSM3, GTPBP4, FMO5, MSL3, RSRP1, CUL5, IL3RA, ESYT1, GYS2, AZGP1, SEC31A, POMC, ATF2, FRYL, MBNL1, STARD7, HELLS, S100A13, POLR1C, APOC2, MYBL2, DOCK2, SIN3A, RAMP3, DFFB, EIF3F, MT1F, C1orf162, TTC17, BOD1L1, HLA-DQB1, UBAP1, SNX3, SLC40A1, PRP4K, ALB, BIN3, CD4, CAPRIN1, NUCB2, TP53BP1, RIF1, EREG, RBM14, DPPA4, DROSHA, XAF1, ATXN7, CHMP1A, N4BP2L2, AQR, RPL22, GNG2, SMC3, UBXN4, RAMP2, RPS24, NPIPA2, GMPR, RNF207, ADAMTS4, ATXN7L3B, PNP, NUP160, ACAP1, DIP2A, GSTA2, RNASE6, MAP3K2, CSF2RB, RBP5, APOC1, MCCC1, HLA-DRA, APOA2, ZFYVE21, MMRN1, ERI3, GRK2, PABPC4, SFPQ, KLHL35, KATNA1, FABP1, XRN2, PLAAT3, FBL, GAPT, CDK5RAP3, UBIAD1, C5orf15, SPX, H2AC11, CCNT2, RPP30, CDK10, NPIPA3, MYC, UHRF2, CDK11A, TMIGD2, FGB, MS4A2, NCF4, CEP83, MYL4, TREM1, NBPF8, RNASET2, RPS9, LPCAT3, METTL21A, SF3B1, PRPF38B, APOA1, ZNF136, ORM2, TASOR, ACMSD, PCBD1, DDX51, SMG1, ARGLU1, RBM25, IDE, NAT10, RCAN3, NME6, ANO6, TSPAN7, AMBP, SIAE, RPS8, GOLGA8A, AIF1, RBM27, TFDP2, TSPO2, USP48, WDR70, GSTA1, REC8, LDB1, PSAT1, ANKRD12, CCDC125, PDZD8, ZBTB44, APOC3, NCF1, PPP2CB, AP2M1, TTR, GOLGA8B, TMEM258, PTPN4, TAF1D, SLA2, SEC31B, UBP1, TUBB3, TMEM184C, CRYZL1, CNOT1, HNRNPU, SEC14L1, ODF2L, AKR1C4, RNF149, RPL31, PPP1R11, MAN1A2, CAMK1D, AKR1C2, PTPN2, ATG16L2, FAM133B, SIRAL2, PACSIN2, TIMM22, MPP1, ANKIB1, JUNB, FNBP1, ZNF711, NMNAT1, CCAR1, CNRIP1, NIPSNAP2, RAP1A, OFD1, CD74, HAO2, ARID4A, RPS2, RHOA, RPS29, TM9SF3, RACK1, BDP1, ADORA2B, CLK4, AGO3, LOXL3, ATP6V1E1, TCTA, RPS10, PNRC1, ZFAND3, FMO3, HDAC5, CTNNA1, FKBP4, LDHB, SERPINA3, HLA-DPA1, CCDC30, PLAAT2, SPN, CORO1C, MIS18BP1, NKAPD1, GTF2H2C, CAPG, PATL2, NUPR1, S100A9, TPM2, MPHOSPH8, MNAT1, PIP4K2A, GTF2H2, TMEM39B, CD44, TPP1, PCLAF, TNFRSF1B, GATA2, KMT2E, HAO1, TRIR, NUAK2, AKIP1, SH3KBP1, RBM5, IL32, PHACTR4, C1orf116, RPL38, STARD10, SUGT1, SUGP2, GPC5, CDK19, CAPZA2, WASF2, TATDN3, ASS1, PMS1, DDX21, P2RY1, TRA2B, HPD, GATM, FBP1, NFKBIZ, PPIG, ALDH1L1, RUVBL1, GOLPH3, SEC61G, ZNF726, TCERG1, NECAB1, NINJ1, VCL, PPWD1, ZG16, ANGPTL3, RGS2, SF1, SRSF5, ZNF766, RNF141, CYP2E1, NABP2, CDCA3, TERF1, GART, KLHDC4, SLC25A29, STMN1, TRA2A, CD53, SBNO1, SPTBN1, THEM4, TRIM38, CFL2, EEF1B2, RPS21, PGRMC1, RSRC2, ADI1, L1TD1, TUG1, RNPEP, NFKBIA, C6orf62, MMS19, PTPRCAP, PDE5A, APOC4, CDC20, BAAT, REL, GLYATL1, RPL36AL, CIAPIN1, TMA16, HAMP, S100A16, FGG, CARMIL1, TSPAN3, FGD2, SNRPB2, RASSF2, PTMS, PCF11, NUS1, CERS2, RARRES2, FOXRED1, ZG16B, IRS2, MRPL3, EBPL, RAB8A, ACSM2B, TTC19, DMTF1, CALU, EIF3L, ATRX, SELPLG, THOC2, CYB5A, SOAT1, SLC39A8, DCXR, RPL39L, SLFN14, THOC1, NBPF3, UBA6, GTF2I, NDRG3, MBOAT1, MFSD1, CISD1, TNKS2, TMA7, DCUN1D1, HES2, G6PD, PTCD3, MRPL30, PSMD12, RABL2A, IRF1, PPP3CA, TMBIM6, IBTK, AEBP1, HMGCS2, BCLAF1, FRA10AC1, TNRC6B, MRPS17, CCND1, CCDC88A, IGFBP7, CLK1, EVI2B, NMI, SH3BGRL, CSAD, CEBPZ, CHD2, RDX, ALDH5A1, ASAH1, COX7A2, SV2C, USP16, SLC25A36, ATAD3C, ANKRD11, CHEK1, HCLS1, SMLR1, USP21, PSIP1, TF, IFNLR1, LUC7L3, WDR12, STK17B, MTPAP, LEPROTL1, TYROBP, MMGT1, FGA, ADH4, MT-ND6, UGT1A6, USP37, NOL9, RPL27, ZFAND5, SPC25, HAUS3, PCBP1, PELI1, MNDA, ADA2, RPS28, S100A12, SNAP23, H2BC13, ABCC9, PRSS53, NOL12, EXOSC10, PANK1, HAAO, LRRC75A, LSM5, AHI1, ALDH2, CBR1, TOP2B, ARMC3, TMEM209, CSNK1E, HILPDA, CFHR1, TYW1, MINPP1, ATP5MK, ELAC2, GK3, RBM8A, MGAT4B, P4HB, PNISR, UPF2, VPS41, CCDC69, ICAM3, ARHGDIB, IFT20, SIRT2, PAXBP1, TRIM33, ZNF430, HLA-DRB1, TARBP1, FOS, ZNF253, LRCH4, RAB42, LAIR1, SPP2, SLC15A4, DUSP1, REPIN1, CES1, PKN1, GPX2, RPL28, OGA, PRG2, JUN, MEA1, LSP1, ATE1, ADORA2A, PSMA3, KLF6, SYNRG, ANAPC4, DESI1, PKD2, UGCG, COPB1, CAPZB, SAR1B, C20orf96, MYL9

Column: 41467_2021_24386_MOESM6_ESM.xlsx-PV-PoV_DEGs-Symbol
Caption: the ability to adapt to adverse environmental conditions encountered during dissemination. Indeed, we found 2**4**  Supplementary Data 4
Genes (127): LAMTOR3, MT2A, AP1S1, MT1H, RNF34, MTCH2, PAPOLA, CYB5A, SRSF6, NDFIP1, CUL1, PAH, MARCHF5, ALB, AKR1C2, CLPB, UBAP1, APOC1, HDAC5, MT1F, PRDX1, SUCLG2, ANGPTL3, ADH1A, DPH1, DECR1, ETFB, PCBD1, CAMKMT, HRG, SHMT1, HP, MOB4, TACC3, TXN2, GPATCH1, EIF1B, ACAA2, MT1G, GSTA1, DNPH1, TMEM106B, NDUFS8, PSMB6, APOC2, CISD3, ADH4, RIDA, APOH, CTR9, PKLR, MINDY4, FBP1, ACSM5, A1CF, PRAP1, GSTA2, KXD1, CHCHD6, RARRES2, VTN, ADH1C, ATP5PF, MTERF4, SELENOP, RBP4, UGT2B15, B3GALNT1, CFHR2, MTARC2, AADAC, HPR, GLYAT, HAMP, ACADSB, ALG11, TTR, AP5Z1, CBR1, BZW1, APOA1, ADH1B, SNW1, HPD, HNMT, CFHR1, ADI1, NHERF2, SMG5, NUDT19, ATP5F1D, HPX, SERPINA1, MGST2, APOA2, PDIA3, CKAP2L, TRMT112, ATP6V0A1, MT1X, FABP1, PEBP1, PTGR1, APOC3, FGG, DCXR, ACAT1, AMBP, CYP2E1, IFITM3, PCK1, ANK1, ALDOB, PDK4, AKR1C4, AKR1C1, FUZ, CNOT10, C4BPA, TUBB3, GATM, PTPN6, COPS8, PTTG1, MRPL40, AUP1, CYP39A1

Column: 41467_2021_24386_MOESM5_ESM.xlsx-CTC_up_genes-Supplementary_Data_3_Genes_list_and_pathway_enrichments_result_of_CTCs_up-regulated_genes_from_primary_tumor
Caption: vein (PoV)) in 10 HCC patients before curative resection (Supplementary Data 1), and 119 (40.**3**)  Supplementary Data 3
Genes (787): FCGR2C, RHAG, OAZ1, FRMD3, ARPC2, ICAM2, CARD19, PPP1R15A, PAIP2, ASB8, SLC2A3, SLC44A2, RPA1, H2BC9, MAP3K5, PLA2G12A, BEX3, GYPB, KRT1, HBQ1, PDZK1IP1, TAL1, PPP1R14A, RAB11A, ANXA3, NDUFA5, ARMC3, PLXDC2, BPGM, CRBN, ITGA2B, ARL6IP5, JAK2, TPP1, ADGRE1, MCEMP1, CLDN5, MCTP1, EGF, ABO, PTPRN, PGRMC1, MLLT3, KAT6A, BLOC1S6, GCOM1, HBA1, COTL1, CTTN, ISCA1, MAP2K3, WASF2, RABGAP1L, RO60, KIF2A, BICD2, CD226, MLH3, RAP1GDS1, SPX, MYEOV, MBNL1, GET1, DNAH12, RAB32, GNG11, TAOK1, CRACD, GNAS, ST8SIA6, CASP2, SRGN, ASAH1, HK1, ILK, OR2B6, SPOCD1, MAPRE2, VSIG2, ATF7IP, DCK, TUBA4A, H2AC17, BRD3, CCND3, MICU1, PDLIM1, IPCEF1, VEPH1, PANX1, MSANTD3, TMOD1, CTSW, TPM4, RYBP, G3BP2, RFX3, EIF1AY, MAP1LC3B2, PVALB, PKIA, LY6G6D, ZNF778, MBD5, MYLK, LDHB, RSU1, EPB42, EIF1B, MFSD1, PRMT2, MYCT1, CASP6, GNAQ, UQCRHL, FCER1G, AKAP19, FHL2, BTN3A2, PRUNE1, CDC14B, BANK1, ACTR10, PTP4A2, GNB5, MTHFD2L, UQCRH, ADIPOR1, WASF3, BNIP2, GUCY1A1, TLN1, TLR5, ERV3-1, CLEC2L, ELOVL7, ARMC8, PRKACB, H2AC11, PDE3A, S100A4, CTDSPL, PSTPIP2, SAT1, GMPR, TNFSF4, MAX, CBL, KIAA1586, DYTN, TRAPPC3L, MAML3, SEPTIN7, RASA3, CHD9, DYNLL1, RGS10, CNST, FYN, STRADB, TEX9, USP15, TUBA8, RSPH9, SUSD1, CLEC1B, XK, BMP2K, HTR2A, PIK3CG, ZCCHC17, CASP3, ZEB2, CPNE5, RAB8A, ATP8A1, CD36, ARHGAP18, CARD16, ANO6, ANKRD55, RAB6A, GP9, MADD, PKM, SECISBP2, INAFM2, CAMTA1, AMD1, F2R, GP5, CAP1, RNF11, ISCU, ARPC5, FHL1, H4C3, CDK2AP1, ZGLP1, CMIP, DNAJB6, VDAC3, STMP1, SLC35D3, ZNF185, FOSL1, CDC42SE2, CXCL5, RAB2B, DMAC2L, PTGIR, C12orf75, H2AC15, SPECC1, SLC4A1, MT-ND1, ROCK2, MSRB3, GUCY1B1, PPIAL4D, UBB, CALHM5, SYK, NDUFAF3, INKA1, TM2D2, POTEJ, MOB3C, POTEI, CLIC4, RHOF, STX11, REXO2, ATL1, XIRP2, AMIGO2, CSNK1A1L, ITM2A, POTEE, BIN2, SPANXN4, CALM3, ARL15, PTGS1, ZBTB34, PDGFA, GATA2, FERMT3, EMP3, C9orf78, VSIR, H3C4, MAP1LC3B, DAZAP2, ARRB1, LYN, OR2W3, PDK3, SEC14L5, MPL, PLA2G4A, H2BC11, YWHAE, CD40LG, ACSBG1, FYB1, TSPAN5, SPART, ENKUR, UXS1, NFE2, SAXO6, MITF, SLFN14, GP1BA, C12orf76, BBOF1, EIF4G3, PDE4D, NR4A2, CXCR2, SH3BGRL2, RUFY1, MCUR1, LSM1, SLMAP, TENT5C, RASGRP2, STXBP2, EFCAB13, RFLNB, LY6G6F, H2BC18, HEMGN, PRTFDC1, MBOAT2, ITGB3, PARVB, SH3TC2, CLCN3, GRK5, LRRC32, H2AC13, ANKRD33B, PXT1, P2RY12, MAP1A, SRSF8, HBB, CDKN1A, NEXN, POTEM, PTPRJ, LYPLAL1, MLC1, TTC33, PLAC8, FNTB, GTF3C6, CFAP161, SLC40A1, H2BC17, PDK1, TBXA2R, B2M, ZNF385D, PARK7, P2RX1, ALOX12, WIPF1, GP6, MKRN1, OR2B2, TBXAS1, ARMCX6, OSBP2, SH3BGRL, PRKAR1B, DMTN, CGRRF1, IFI27L2, FAM110A, HMGB1, GRAP2, PRKAR2B, ARLN, CYB5R1, ORAI2, MFSD2B, H4C8, TNIK, ARPC1B, PGM2L1, CABP5, KCTD20, ESAM, FRMD4B, TSPAN18, THBS1, CD82, PTPN18, MEIS1, AP1S2, DCLRE1A, C21orf58, MYL6, TTC7B, MMRN1, TWSG1, LAT, CELF2, DAAM1, RCHY1, PLAAT1, TANGO2, ITGB3BP, EMC3, NUTF2P4, BTK, TSPAN33, PEAR1, F13A1, PIP5K1B, TNFSF13B, AHSP, TRIM58, LEPROT, LANCL3, SNCA, GABARAPL2, POC1B, PLEK, EPB41, SERF2, SEPTIN11, MARCHF8, GATA1, ACTC1, TSC22D3, RBX1, RC3H2, CLEC12A, TMEM158, H2BC21, MARCHF2, ACTN1, PADI4, RIPOR2, FBXO7, ATP5MGL, ELF1, SLC10A3, TMCC2, CA1, LDLRAP1, TPST2, CMTM1, GPR55, TIMP1, HBA2, UBASH3B, CCNDBP1, TSPAN32, P2RY1, PGK2, H2AC19, PRKCB, LRP12, CDKL1, CCL5, CTSA, SMIM1, CATSPER1, SH3BGRL3, HCST, FLI1, SLC25A37, INKA2, TNNC2, UCP2, DOK2, GGTA1, RAB31, MYL9, CCDC175, SCLT1, MFAP3L, SIDT1, LUC7L2, DPCD, ENO2, PELI2, MINDY1, VAMP7, HACD4, SLC24A3, PCGF5, SHOC2, SEPTIN5, EFHC2, SNN, TUBB1, RBM38, PKHD1L1, HLA-E, MTURN, KIF3C, ELK3, TMEM140, FAXDC2, TUBA1A, UBE2E3, ARHGDIB, SUCNR1, HSBP1, QTMAN, H2BC3, SLC9A9, ADD3, TC2N, DCUN1D1, DCAF12, TRAPPC1, DNAJC9, ANGPT1, SLC25A39, SELP, H2BC13, S100A8, TET2, UNC13D, CXCL3, KMT2C, ASAP1, GMFG, STOM, SPARC, PLEKHO1, SLA2, C1GALT1, DNAAF11, RYR2, LRRC8B, SPTA1, XPNPEP1, DENND2C, LYL1, GPD2, RAB6D, F2RL3, IRAG2, NUTF2, MXI1, LXN, HBD, FTH1, ANK1, PNMA1, TLK1, RAP2B, RHOBTB1, DIMT1, ODC1, HBG2, FLNA, CMTM5, TMEM50A, GZMB, NT5C3A, UIMC1, TSC22D1, CAPZA2, PCNP, SERPINB1, SLC2A14, DNM3, PDCD10, TTC39B, TESPA1, PF4, SMIM3, SKAP2, HBZ, KIAA0513, GSTO1, MCU, CMC2, PF4V1, JARID2, ITM2B, CD84, LY6G5C, KLHL6, RAB27B, SCFD2, LAMP5, ZFAND1, SELL, RGS6, MOB1B, PTAFR, H2AC6, SFT2D1, PIP4K2A, GCSAML, YIPF6, TZMP1, MT-ATP8, OR2L13, EIF2AK1, SSX2IP, SMIM5, DYNLRB1, FER, ACTA1, UBE2H, GLA, ARG2, MYL4, GYPA, GPSM3, SIAE, SCGB1C1, DAB2, NT5M, MAP1LC3BP1, STK4, SPTB, MPIG6B, XPO7, TMSB4Y, MOB1A, ATE1, TMSB15A, PRKCD, DGKG, MPP1, SEMA4D, LIMS1, ACRBP, PHOSPHO1, RIT1, BEX4, LRBA, STK26, PDE5A, WFDC3, BCL11A, VCF1, EHD3, MED12L, NDUFA6, OSTF1, MYL12A, PPM1A, SLC6A4, ENDOD1, CDYL, CXXC4, PHKB, RIOK3, PLCH1, NCK2, OST4, CALM1, VPS41, KLF1, RNF24, SEC14L1, GNAZ, KCNA3, TMOD3, TUBA4B, H2AC18, FUT8, RAB37, IFIT1B, TRAPPC2, FXYD5, TAOK3, TREML1, GLYATL2, CA2, SKP1, UBL4A, DGKD, TMEM185A, SSBP2, TRAK2, SAV1, TBPL1, PRKCQ, BMP6, STON2, VCL, FKBP1A, SERINC3, RPS4Y2, PNP, JAM3, NIN, DSE, H2AC8, LAMTOR1, YOD1, BNIP3L, PHTF2, C11orf21, EIF4E, DAPP1, OPA1, YBX3, LDAF1, RAP1B, CMTM6, ACTB, IGF2BP3, YPEL5, PPBP, TMSB4X, MAP3K7CL, GNG8, MTHFD2, SNAP23, SLC18A2, WDR44, CA13, BARD1, CD99, NAP1L1, PRKG1, FGFR1OP2, POTEF, BEND2, AFAP1, TUBGCP4, CCPG1, PCMTD1, ALAS2, PBX1, H2BC15, MAP4K2, CORO1C, TAGLN2, TAX1BP3, LPAR5, RGS18, H3-3A, RAB6C, GYPE, RAB30, TXNL4B, TMEM40, CDC14C, ABCC4, DOK3, PTPN12, FAM81B, H2AC20, CMTM2, SV2C, MAP4K5, ANKRD28, SEPTIN6, MBP, LGALSL, MORC1, PCP2, GFI1B, UBE2F, LTBP1, OXTR, MTFR1L, CD9, ARHGAP6, HBM, CLIP2, APOBEC3C, TSPAN2, NPPA, CAVIN2, H3-5, SLC8A3, THEM5, TM6SF1, ARHGAP21, MYL1, HBG1, PXK, GYPC, SVIP, UBXN2A, SRSF6, H3C10, SWI5, PTCRA, CDKN2D, GRHL1, SMOX, RDH11, H2BC5, MMD, NCOA4, PCYT1B, PIP4P2, TMEM91, YWHAH, MEF2C, GNA13, ASAP2, TUBB8, ATP2A3, ARMCX3, FECH, NRGN, DUSP22, RHCE, LIMS3, SLC14A1, PDGFC, H2BC12, YWHAZ, LGALS12, RHD, GPX1, HLA-G, TGFB1I1
